Source: Rummagene, which extracts columns of genes from supplementary tables. Genes are given as human symbols even where the study used another organism, and not in the table's order.

Genes (2392): A2M, AAK1, ABCA13, ABCA5, ABCC6, ABCG2, ABHD17B, ABHD3, ABHD6, ABRAXAS1, ABTB3, ACAD11, ACKR3, ACP3, ACSF2, ACSL1, ACSM3, ACTN1, ACTR2, ADA, ADAM12, ADAM28, ADAMTS1, ADAMTS19, ADAMTS3, ADAMTS6, ADAMTS9, ADAT2, ADCY1, ADCY2, ADCY9, ADCYAP1, ADD2, ADGRG6, ADGRL3, ADM, ADORA1, ADSS2, AFAP1, AFAP1L1, AFDN, AFF3, AFF4, AFP, AGBL1, AGBL2, AGBL3, AGPAT3, AHNAK, AIFM3, AJAP1, AJUBA, AK9, AKAP10, AKAP12, AKAP9, AKR1C1, AKR1C2, AKR1C3, ALCAM, ALDH1A2, ALDH1L2, ALDH2, ALDH3A2, ALDOA, ALKAL2, ALPK2, ALPK3, ALPL, ALX1, AMACR, AMDHD1, AMER2, AMIGO1, AMIGO2, AMOT, AMOTL1, AMPH, ANG, ANGPT1, ANK2, ANK3, ANKH, ANKHD1, ANKMY2, ANKRD1, ANKRD22, ANKRD28, ANKRD35, ANKRD36B, ANKRD50, ANKRD6, ANO3, ANO5, ANOS1, ANTXR1, ANTXR2, ANXA1, ANXA2, ANXA3, ANXA4, AOAH, AOPEP, AOX1, AP1S2, AP2B1, AP5M1, APBA1, APBB2, APC, APIP, APOBEC3B, APOBEC3G, APOLD1, APOM, APPL2, AQP4, AR, ARAP2, ARF1, ARFIP1, ARG2, ARHGAP15, ARHGAP18, ARHGAP21, ARHGAP22, ARHGAP24, ARHGAP29, ARHGAP35, ARHGAP5, ARHGAP6, ARHGEF12, ARHGEF3, ARHGEF4, ARHGEF7, ARID5B, ARMC8, ARNT2, ARPC1B, ARRB1, ARSG, ARX, ASAH2B, ASAP1, ASB9, ASCL1, ASPHD2, ASRGL1, ASS1, ASTN1, ASTN2, ASXL1, ASXL2, ASXL3, ATF3, ATF7IP, ATL1, ATOH7, ATOSB, ATP1A2, ATP23, ATP2B1, ATP2B4, ATP6V0A4, ATP6V0D2, ATP6V1H, ATP8A1, ATP8A2, ATP8B1, ATP9A, ATRX, ATXN7, AXIN2, B2M, B3GALNT1, B3GALNT2, B3GAT1, B3GAT2, B4GALT4, BAALC, BACE2, BACH2, BAG2, BAMBI, BANK1, BAZ1A, BBS10, BBX, BCAR3, BCHE, BCL11A, BCL2L11, BCLAF1, BCO1, BEAN1, BEND4, BEND7, BGN, BHLHE40, BHMT, BICD1, BID, BIRC3, BLVRA, BMAL2, BMERB1, BMP2, BMP4, BMP5, BMP7, BMPER, BMPR1B, BNC1, BNC2, BNIP3, BNIPL, BOK, BRI3BP, BTBD17, BTBD8, BTG3, BTN3A2, C11orf52, C11orf87, C12orf56, C12orf60, C12orf75, C12orf76, C14orf39, C16orf54, C17orf100, C1GALT1, C1GALT1C1, C1orf21, C1orf226, C1orf53, C2CD2, C2orf68, C3orf38, C3orf52, C4orf33, C5orf22, C6orf141, C6orf163, C8orf34, C9orf72, CA10, CA3, CA4, CABS1, CACHD1, CACNA2D3, CACNA2D4, CADM2, CADM4, CADPS, CADPS2, CALB1, CALCA, CALCB, CALCOCO2, CALD1, CALU, CAMK2N1, CAPN6, CARF, CASP8, CASZ1, CATSPERG, CAV1, CAV2, CAVIN3, CBFA2T2, CBLB, CBR4, CBS, CCDC102B, CCDC110, CCDC136, CCDC141, CCDC152, CCDC177, CCDC181, CCDC25, CCDC3, CCDC39, CCDC50, CCDC80, CCDC88A, CCDC90B, CCDC91, CCK, CCKBR, CCM2L, CCND1, CCNG2, CCNT2, CD109, CD24, CD44, CD58, CD74, CD83, CD9, CD99, CDC25C, CDC40, CDC42EP5, CDC42SE1, CDC50B, CDC5L, CDCA2, CDCA7, CDCA7L, CDH1, CDH10, CDH11, CDH18, CDH2, CDH3, CDH4, CDH6, CDH7, CDH8, CDK13, CDK14, CDK17, CDK19, CDK5R1, CDK6, CDKL3, CDKN1A, CDON, CDS1, CDV3, CEBPB, CEBPD, CELF2, CELF5, CEMIP2, CEP112, CEP126, CEP57L1, CEP70, CEP85L, CEPT1, CFAP20DC, CFAP210, CFAP91, CFAP96, CFAP97, CFTR, CGA, CGNL1, CHCHD4, CHD1L, CHD2, CHD9, CHI3L1, CHN2, CHPT1, CHRDL1, CHRM3, CHST15, CHST3, CHST6, CHST9, CHSY1, CLASP2, CLCN5, CLDN11, CLDN23, CLDN4, CLDN6, CLDN7, CLEC11A, CLEC18A, CLGN, CLIC5, CLIC6, CLIP3, CLMN, CLP1, CLSTN2, CLTRN, CLVS1, CMTM7, CNFN, CNIH4, CNKSR2, CNKSR3, CNMD, CNN1, CNOT3, CNOT6L, CNOT7, CNPY2, CNRIP1, CNTLN, CNTN2, CNTN3, CNTN4, CNTN6, CNTNAP2, CNTNAP3, CNTNAP3B, COBL, COBLL1, COCH, COL11A2, COL13A1, COL1A1, COL1A2, COL21A1, COL23A1, COL27A1, COL3A1, COL5A1, COL5A2, COL5A3, COL6A1, COL6A3, COL9A3, COLGALT2, COPS2, COPZ1, CORO2A, CPE, CPED1, CPNE2, CPNE3, CPT1C, CPVL, CPXM2, CR1L, CRABP1, CRABP2, CRB2, CREB3L2, CREB5, CRELD1, CRIM1, CRIP1, CRISPLD1, CRISPLD2, CRNKL1, CROT, CRYBA1, CRYBA4, CSF2RA, CSPP1, CSRP1, CSTF2T, CTDSPL, CTDSPL2, CTHRC1, CTNNB1, CTNND2, CTPS2, CTSC, CTSV, CTSZ, CTTNBP2NL, CUL3, CWC22, CXADR, CXCL12, CXCL14, CXCL5, CXCR4, CXXC5, CYB5B, CYB5D1, CYFIP2, CYP1B1, CYP26A1, CYP39A1, CYP4V2, CYRIA, CYTL1, DAAM2, DAB1, DACH2, DACT1, DAZAP2, DAZL, DCAF4, DCAF4L1, DCAF8, DCBLD1, DCC, DCLK1, DCP2, DCUN1D4, DCX, DDAH2, DDIT4, DDIT4L, DDR2, DDX17, DDX5, DDX6, DECR1, DEDD2, DENND11, DENND1A, DENND1B, DENND2A, DENND4A, DENND4B, DEPDC7, DEPTOR, DESI2, DGKB, DGKE, DGKI, DHRSX, DHTKD1, DHX32, DIABLO, DIO2, DIPK1A, DIPK1C, DISC1, DISP1, DKK1, DLC1, DLG1, DLG3, DLGAP1, DLGAP2, DLK1, DLL1, DLX1, DLX2, DLX3, DMAC1, DMD, DMRT3, DMRTA2, DNAJC1, DNAJC12, DNAJC15, DNAJC24, DNM3, DOCK10, DOCK4, DOCK8, DOCK9, DOP1A, DPP6, DPY19L2, DPYD, DPYSL2, DPYSL3, DPYSL5, DRAM1, DRD4, DSC2, DSG2, DSP, DST, DTD2, DTNA, DTWD1, DUSP1, DUSP4, DUSP5, DYM, DYNC1I1, DYNC2I1, DYNLT2, DYRK3, EBF1, ECI2, ECPAS, ECT2, EDN1, EDNRA, EDNRB, EEA1, EEF1A1, EEF2K, EFHC1, EFHC2, EFHD1, EFNA1, EFNA5, EFR3B, EGF, EGFR, EGLN3, EID2B, EIF2AK3, EIF3B, EIF3C, EIF4E3, EIF4EBP1, EIF5A, ELF1, ELF3, ELF5, ELK3, ELL2, ELMOD1, ELOVL1, ELOVL2, ELOVL4, ELP4, EMILIN3, EML4, EML6, EMP1, EMSY, EMX2, ENC1, ENDOG, ENO1, ENO2, ENO3, ENOSF1, ENOX1, ENPP1, ENPP2, ENPP4, ENTREP2, ENY2, EOGT, EPAS1, EPB41L2, EPB41L3, EPB41L4A, EPB41L5, EPCAM, EPG5, EPHA1, EPHA3, EPHA4, EPHA7, EPHB2, EPN3, EPOP, EPS8L2, EPSTI1, ERBB3, ERBB4, ERMN, ERO1B, ERP27, ERVH48-1, ESCO1, ESCO2, ESRP1, ESRP2, ESYT2, ETFRF1, ETNK1, ETS1, ETV1, ETV5, EXOC4, EXOC5, EXOC6, EXPH5, EXT1, EYA1, EYA2, EYA4, EZR, F2RL1, F2RL2, F8, FABP5, FAM107A, FAM110B, FAM117A, FAM120A, FAM124A, FAM131B, FAM133B, FAM13C, FAM149A, FAM162A, FAM162B, FAM171A1, FAM171B, FAM174B, FAM20C, FAM221A, FAM227B, FAM241A, FAM3C, FAM43A, FAM76B, FAM89A, FARSB, FAS, FBLN1, FBLN7, FBN1, FBN2, FBRSL1, FBXL13, FBXL14, FBXL3, FBXO16, FBXO2, FBXO28, FBXO38, FBXO7, FBXO9, FCHSD2, FERMT1, FEZ1, FEZF2, FGD5, FGF12, FGF13, FGF2, FGF8, FGF9, FGFBP3, FGFRL1, FHOD3, FIG4, FIGN, FILIP1, FILIP1L, FKBP14, FLNB, FLRT1, FLRT2, FLT1, FMN2, FMO1, FMO2, FMR1, FN1, FNDC3A, FNDC5, FNIP1, FNIP2, FOXA3, FOXC1, FOXD3, FOXH1, FOXO1, FOXO6, FOXQ1, FRAS1, FRAT1, FREM1, FREM2, FRMD3, FRMD4A, FRMD5, FRY, FRZB, FST, FSTL1, FTL, FUBP1, FUBP3, FUS, FUT9, FYB2, FYN, FZD2, FZD5, G2E3, G3BP1, GABRB2, GABRB3, GABRP, GAD1, GADD45A, GADD45B, GALNT10, GALNT14, GALNT16, GALNT3, GALP, GAP43, GARIN1B, GART, GAS2, GAS7, GATA2, GATA3, GATAD2B, GATM, GCNT1, GDF10, GDPD1, GDPD5, GFRA1, GFRA3, GGA2, GGNBP2, GGTA1, GJA3, GJB2, GKAP1, GLCCI1, GLI2, GLI3, GLIS3, GLMN, GLRX2, GLS, GLT1D1, GLT8D2, GLUD1, GLUD2, GLYATL1, GM2A, GNAI2, GNAS, GNAZ, GNB5, GNG10, GNG11, GNG12, GNG8, GNGT1, GOLGA4, GOPC, GPATCH2, GPATCH4, GPBP1L1, GPC3, GPC6, GPD1L, GPM6B, GPR19, GPR37, GPR87, GRAMD1B, GRAMD2B, GREM1, GRHL2, GRHL3, GRIA2, GRIA3, GRIK2, GRIK3, GRM3, GRP, GSAP, GSDME, GSN, GSPT1, GSPT2, GSTO1, GTF2H5, GTF2IRD1, GUCY1B1, GULP1, GXYLT2, GYPC, H1-2, H1-3, H2AC6, H2BC12, H2BC21, H3-3B, HACD1, HACD4, HAPLN1, HAS2, HDAC4, HDAC9, HDIP1, HECTD1, HEMK2, HERC2, HERC4, HERC5, HERC6, HES1, HES2, HES5, HESX1, HGF, HHIP, HIF3A, HIP1, HK1, HK2, HMCN1, HMGA2, HMGCLL1, HNMT, HNRNPC, HNRNPLL, HOMEZ, HPDL, HRK, HS3ST3A1, HS3ST3B1, HSBP1, HSD11B2, HSDL2, HSF2, HSPA13, HSPA4, HSPA4L, HSPA5, HSPB8, HSPG2, HTR2C, HTRA1, ICAM3, ID4, IDS, IER3, IER5, IER5L, IFFO2, IFI16, IFI6, IFIT3, IFITM1, IFT57, IGDCC3, IGDCC4, IGF2BP3, IGFBP7, IGFBPL1, IGSF21, IKZF4, IL13RA1, IL17RD, IL1A, IL1R1, IL1RAPL1, IL20RB, IL27RA, IL6, IMMP1L, IMMT, INIP, INPP1, INPP4B, INPP5D, INSC, INSM1, INTS6, IPO5, IQGAP1, IRAK1, IRF2BP2, IRF6, IRS1, IRS2, IRS4, IRX2, IRX3, IRX5, ISL1, ITGA2, ITGA4, ITGA6, ITGA8, ITGA9, ITGB5, ITGB6, ITGB8, ITPR1, ITPR2, ITPR3, ITPRID2, ITPRIP, IVNS1ABP, JADE1, JAG1, JAK1, JCAD, JKAMP, JMJD1C, JPH1, JPH3, JUN, KALRN, KANK4, KAT2B, KAT6B, KAT7, KBTBD11, KCMF1, KCNA1, KCNB1, KCNC1, KCND2, KCNE1, KCNG1, KCNG3, KCNH2, KCNH5, KCNH8, KCNJ13, KCNJ2, KCNJ4, KCNK1, KCNK10, KCNK5, KCNS3, KCNV1, KCTD1, KCTD12, KCTD16, KDELR2, KDELR3, KDM4C, KDM4D, KDM6A, KIAA1217, KIAA1755, KIDINS220, KIF13A, KIF1B, KIF21B, KIF26A, KIFAP3, KIT, KITLG, KIZ, KLF15, KLF5, KLF6, KLF9, KLHDC1, KLHDC8A, KLHDC9, KLHL13, KLHL14, KLHL21, KLHL24, KLHL27, KLHL29, KLHL4, KLHL41, KLHL8, KLK8, KMT2A, KMT2C, KPNA5, KREMEN2, KRT18, KRT8, L1CAM, L1TD1, LACC1, LAMA2, LAMA4, LAMC2, LAMP2, LAMP3, LAYN, LCTL, LDB2, LDB3, LDHA, LDLRAP1, LEF1, LEMD1, LFNG, LGALS1, LGALS3, LGALS8, LGR4, LGR5, LHFPL6, LHX2, LHX8, LIFR, LIM2, LIMA1, LIN7A, LITAF, LIX1, LLGL2, LMAN1, LMF1, LMO3, LMO4, LMO7, LNPEP, LNX1, LOXL2, LPAR3, LPAR4, LPAR6, LPGAT1, LPP, LRATD1, LRATD2, LRCH1, LRCH3, LRIG1, LRIG3, LRP10, LRP11, LRP12, LRP2, LRP4, LRPPRC, LRRC17, LRRC20, LRRC37A3, LRRC3B, LRRC4, LRRC49, LRRC4C, LRRC55, LRRC69, LRRC75A, LRRC8B, LRRC8C, LRRFIP1, LRRK2, LRRN1, LRRN3, LSR, LTB, LTBP1, LTN1, LTO1, LTV1, LY6K, LY75, LYN, LYPD6B, LYST, LZTFL1, LZTS1, MAB21L2, MACC1, MACF1, MACIR, MACROD2, MAF, MAFB, MAFF, MAGEE1, MAK, MAL2, MAMDC2, MAML2, MAN1A1, MANEA, MANSC1, MAOA, MAOB, MAP2K6, MAP3K13, MAP3K20, MAP3K4, MAP3K5, MAP3K6, MAP3K8, MAP4K4, MAP6, MAP7D2, MAPK12, MAPKAPK3, MARK1, MARVELD3, MBD2, MBNL1, MBNL2, MBNL3, MBOAT1, MCC, MCF2L, MCOLN3, MCTP1, MCTP2, MCUB, MDGA2, MDN1, ME3, MECOM, MED13, MED13L, MED17, MED18, MED6, MEF2C, MEIS1, MEIS2, MEOX1, MERTK, MET, METRNL, METTL8, MFAP3L, MFNG, MFSD6, MGAT4A, MGST1, MIA, MIA2, MIB2, MICAL1, MICALL1, MICB, MICOS10, MID1IP1, MIDEAS, MIER3, MIF4GD, MIMS1, MIOS, MITF, MKLN1, MLLT3, MLPH, MMAA, MMP16, MMP2, MMRN1, MN1, MNS1, MOCOS, MOCS2, MORF4L2, MOSMO, MOV10, MPC1, MPRIP, MPZ, MPZL1, MRAP2, MRPL50, MSANTD4, MSI2, MSTN, MSX1, MSX2, MTA3, MTAP, MTBP, MTCL3, MTHFD1L, MTMR2, MTR, MTSS2, MTURN, MUC15, MUC19, MUC4, MUSTN1, MXRA5, MYC, MYCBP2, MYCL, MYCN, MYCT1, MYEF2, MYH2, MYLIP, MYLK, MYO10, MYO1B, MYO1D, MYO3B, MYO5B, MYO9A, MYOCD, MYOF, MYRF, MYSM1, N4BP1, N4BP2L1, N4BP2L2, N4BP3, NAA30, NAAA, NAALAD2, NABP1, NALF1, NANOG, NANOS1, NANS, NAP1L5, NAV1, NAV3, NBAS, NBL1, NBPF1, NBPF10, NCALD, NCAN, NCEH1, NCOA3, NCOA7, NDNF, NDUFB6, NECAB2, NECTIN2, NEDD4L, NEFL, NEFM, NEGR1, NELL2, NES, NEXMIF, NF1, NFAT5, NFATC4, NFE2L2, NFE2L3, NFYB, NGDN, NGEF, NGFR, NHLH1, NIBAN2, NIFK, NIN, NIPA1, NIPAL2, NIPSNAP1, NKAIN4, NKAPD1, NLGN1, NLN, NME1, NME8, NMI, NMNAT2, NOG, NOP16, NOS2, NPNT, NPPB, NPR3, NPTX2, NPY, NPY1R, NPY2R, NQO1, NQO2, NR2E1, NR2F1, NR2F2, NR3C1, NR4A2, NR6A1, NRCAM, NRG1, NRIP1, NRIP3, NRK, NRP1, NRP2, NRTN, NRXN2, NSD2, NSD3, NSMAF, NSUN6, NSUN7, NT5DC1, NTF3, NTN1, NTN4, NTN5, NTS, NUCB2, NUCKS1, NUDT11, NUDT4, NUDT7, NUP153, NUP210, NUP58, NUP88, NWD2, NXPE3, NXPH3, NXT2, OBSL1, OCLN, ODAD2, ODF2L, OFD1, OGFOD1, OGFRL1, OLA1, OLFML3, OLIG3, ONECUT2, OPCML, OPN1SW, OPN3, ORAI3, ORC4, OSBP, OSBP2, OSBPL10, OSBPL6, OSER1, OSTF1, OTX1, OTX2, OVOL1, OXTR, P4HA2, PABPC4L, PADI2, PAFAH1B1, PAG1, PAH, PAIP1, PALM2AKAP2, PAMR1, PAPLN, PAPOLA, PAPSS2, PAQR9, PARD6B, PARP14, PATJ, PAWR, PAX3, PAX6, PAX7, PBK, PBX1, PBX3, PBXIP1, PCBD1, PCBP4, PCDH10, PCDH11Y, PCDH17, PCDH18, PCDH19, PCDH20, PCDH7, PCDH9, PCDHB10, PCDHB14, PCGF5, PCLO, PCM1, PCOLCE, PCOLCE2, PCSK1, PCSK5, PDE10A, PDE11A, PDE4D, PDE4DIP, PDE5A, PDGFA, PDGFC, PDGFD, PDGFRA, PDGFRB, PDIA5, PDK1, PDLIM1, PDLIM3, PDLIM4, PDLIM5, PDP1, PDPN, PDS5B, PDYN, PDZRN3, PEAR1, PELI1, PELO, PEX13, PEX19, PEX39, PFKP, PFN2, PGM1, PGM2L1, PGM5, PHACTR2, PHACTR3, PHF11, PHF20L1, PHF6, PHIP, PHKA1, PHLDA1, PHLDA2, PHOSPHO2, PHTF1, PHYH, PHYKPL, PIAS1, PIEZO2, PIK3C2A, PIK3CA, PIM1, PIP5K1A, PIP5K1B, PITPNC1, PITPNM3, PITX2, PKDCC, PKIA, PKM, PKN2, PKP2, PLA2G12A, PLA2G2A, PLA2G4A, PLA2G7, PLAAT1, PLAC1, PLAGL1, PLAGL2, PLAT, PLAU, PLCB4, PLCE1, PLCH1, PLCXD3, PLD5, PLEKHA2, PLEKHA3, PLEKHA8, PLK2, PLOD1, PLOD2, PLOD3, PLP1, PLPP4, PLPPR4, PLSCR1, PLXDC1, PLXDC2, PLXNA2, PLXNC1, PLXND1, PMEL, PNMA2, PNPLA3, POLQ, POLR3G, PON1, POPDC1, POPDC3, POSTN, POU2F1, POU3F1, POU3F2, POU4F1, POU5F1B, PPA2, PPFIBP1, PPIB, PPIC, PPL, PPM1A, PPM1H, PPM1K, PPP1R14C, PPP1R3B, PPP1R3D, PPP1R3E, PPP1R9A, PPP2R1B, PPP2R2A, PPP2R2B, PPP2R5C, PPP4R3B, PPP4R4, PPP6C, PPP6R3, PPRC1, PRAG1, PRCP, PRDM1, PRDM16, PRELP, PREX1, PRIM1, PRKAR2B, PRKCA, PRKCE, PRKCH, PRKD3, PRNP, PROK2, PRPF38B, PRR14L, PRR5L, PRRG1, PRRG4, PRRT3, PRSS12, PRSS23, PRSS8, PRUNE2, PRXL2A, PRXL2C, PSEN1, PSMB7, PSME4, PSMG1, PTAR1, PTEN, PTGDR, PTGER4, PTGR3, PTN, PTPN13, PTPN5, PTPRE, PTPRF, PTPRN2, PTX3, PURG, PUS7, PWWP2B, PXDC1, PXK, PXYLP1, PYGL, QKI, RAB11FIP1, RAB11FIP4, RAB12, RAB13, RAB18, RAB20, RAB25, RAB2A, RAB31, RAB33A, RAB39B, RAB3GAP2, RAB5A, RAB6B, RAB7B, RAB8B, RABGGTB, RAD54B, RAG1, RAI2, RALB, RALGAPA1, RALGPS1, RAPGEF2, RAPGEF6, RAPH1, RARRES1, RASA2, RASA3, RASAL2, RASD1, RASEF, RASGRP1, RASL11B, RASL12, RASSF4, RAX, RBAK, RBBP4, RBM24, RBM26, RBM43, RBM6, RBM8A, RBMS3, RBP1, RBPMS, RBPMS2, RCAN1, RCAN2, RDM1, REEP5, REEP6, RELL1, RELN, REV3L, REXO2, RFFL, RFK, RFPL2, RFTN1, RFTN2, RFX3, RGMA, RGMB, RGS16, RGS17, RGS3, RGS5, RGS7, RHBDF1, RHNO1, RHOB, RHOBTB3, RHOH, RHOJ, RHOQ, RHOU, RIC8B, RIF1, RIGI, RIMBP2, RIMKLB, RIMS1, RIMS2, RIOK2, RIOX2, RIPK4, RIPOR2, RIPPLY1, RIPPLY3, RIT1, RLIM, RLN1, RMC1, RNASE4, RND1, RND2, RND3, RNF130, RNF144B, RNF149, RNF150, RNF175, RNF182, RNF24, RNF32, RNF34, RNF43, RNFT2, RNGTT, RO60, ROCK2, ROGDI, ROPN1B, ROR1, ROR2, RORA, RPA1, RPL22L1, RPL5, RPS15A, RPS23, RPS24, RPS27, RPS6KA5, RRAGD, RRBP1, RREB1, RRS1, RSAD1, RSPO2, RSU1, RTKN, RTN1, RTN2, RTN3, RTN4, RTN4RL1, RUFY2, RUNDC3B, RUNX1T1, RUNX2, RWDD2A, RYR3, S100A10, S100A11, S100A6, S100B, S1PR1, SALL1, SALL2, SALL3, SALL4, SAMD12, SAMD4A, SAMHD1, SAR1B, SAT1, SAXO6, SBF2, SBNO1, SC5D, SCAF11, SCAF4, SCCPDH, SCD5, SCFD1, SCG2, SCG3, SCGB3A2, SCLT1, SCML1, SCN1A, SCN4B, SCNN1A, SCRG1, SCUBE2, SCUBE3, SDC2, SDC4, SDCCAG8, SEC16B, SEC24D, SELENOP, SEMA3A, SEMA3C, SEMA3E, SEMA4D, SEMA5A, SEMA6A, SENP1, SENP8, SEPSECS, SERGEF, SERPINB9, SERPINE1, SERPINF1, SETD5, SETD7, SEZ6, SFMBT2, SFN, SFRP1, SFRP2, SGCB, SGK1, SGK3, SGMS2, SGPP1, SH3D19, SH3GL2, SH3GL3, SH3KBP1, SH3PXD2A, SH3YL1, SHANK2, SHC1, SHISA2, SHOC2, SHROOM3, SHTN1, SIDT2, SIK1, SIM2, SIPA1L3, SIRPA, SIX1, SIX3, SKA2, SKAP2, SKIDA1, SLAIN1, SLAIN2, SLC16A1, SLC16A10, SLC16A3, SLC16A4, SLC16A7, SLC16A9, SLC18B1, SLC19A2, SLC19A3, SLC1A2, SLC1A3, SLC1A6, SLC20A1, SLC22A15, SLC25A12, SLC25A36, SLC27A6, SLC2A12, SLC2A13, SLC2A3, SLC35D1, SLC35D2, SLC35F2, SLC35G1, SLC35G2, SLC38A6, SLC39A6, SLC39A8, SLC40A1, SLC43A1, SLC44A5, SLC5A12, SLC5A3, SLC6A6, SLC6A8, SLC7A1, SLC7A10, SLC7A11, SLC7A2, SLC7A3, SLC7A5, SLC7A8, SLCO4C1, SLCO6A1, SLF2, SLFN12, SLFN13, SLFN5, SLIT1, SLIT2, SLIT3, SLITRK6, SLN, SMAD2, SMAD4, SMAD7, SMARCA2, SMARCE1, SMG1, SMG7, SMIM14, SMIM8, SMOC1, SMOC2, SMPDL3A, SMYD2, SNAI2, SNAP23, SNAP25, SNAP91, SNRPA1, SNRPE, SNRPN, SNTB1, SNTG2, SNX13, SNX18, SNX24, SNX25, SNX5, SOCS1, SOCS3, SORBS1, SORCS1, SORCS2, SORL1, SORT1, SOS1, SOX1, SOX10, SOX2, SOX3, SOX8, SOX9, SP110, SP140L, SP3, SP4, SP5, SP6, SP8, SPA17, SPAG6, SPAG9, SPAST, SPATA6, SPATA7, SPHK1, SPIN3, SPINK5, SPINT1, SPOP, SPP1, SPRED2, SPRY1, SPRY4, SPSB4, SPTLC3, SREK1IP1, SRGAP1, SRGAP2, SRPX, SRR, SRRM4, SRSF4, SST, SSUH2, SSX2IP, ST14, ST6GALNAC2, ST6GALNAC5, ST7L, ST8SIA2, ST8SIA4, STAG1, STAP2, STARD13, STAT5B, STAT6, STC1, STEAP1, STEEP1, STK17A, STK32A, STK33, STK38, STN1, STON1, STON2, STOX1, STRA6, STRAP, STRBP, STRIP2, STRN, STS, STT3B, STXBP4, STXBP5, STYK1, STYX, SULF1, SULT1A1, SULT1C2, SULT1C4, SUMO3, SUPT20H, SUSD5, SV2A, SVIL, SVIP, SYBU, SYNCRIP, SYNE1, SYNGR1, SYT1, SYT11, SYT17, SYT9, SYTL2, TAB2, TACC1, TACSTD2, TAF10, TAF1D, TAF9B, TAGLN, TAGLN2, TAGLN3, TAL2, TANC2, TAOK1, TARS1, TASOR2, TAX1BP3, TBC1D15, TBC1D16, TBC1D23, TBC1D30, TBC1D4, TBL1XR1, TBX2, TC2N, TCAF1, TCERG1L, TCF12, TCIM, TDRD7, TDRKH, TDRP, TEAD2, TEKT2, TENM2, TENT2, TENT5A, TENT5B, TENT5C, TES, TET2, TFAP2A, TFAP2B, TFAP2C, TFPI, TFPI2, TGFB2, TGFBR1, TGIF1, THADA, THAP1, THAP2, THAP9, THBS1, THBS2, THBS4, THNSL1, THRB, THSD7A, TIGD1, TIGD4, TIMM8A, TJP2, TKTL1, TLE4, TLK1, TLK2, TM7SF2, TMC6, TMC7, TMED4, TMEFF2, TMEM106B, TMEM125, TMEM130, TMEM131L, TMEM132C, TMEM139, TMEM144, TMEM154, TMEM158, TMEM169, TMEM170B, TMEM178A, TMEM220, TMEM237, TMEM242, TMEM255A, TMEM267, TMEM31, TMEM35A, TMEM59, TMEM64, TMEM74, TMEM88, TMF1, TMOD2, TMPO, TMPRSS2, TMSB15A, TMT1A, TMTC1, TMTC4, TNC, TNFRSF10A, TNFRSF10C, TNFRSF11B, TNFRSF12A, TNFRSF21, TNFSF13B, TNFSF4, TNIK, TNNI3, TNPO1, TNRC6C, TNS1, TNS3, TOX, TOX2, TOX3, TP63, TPBG, TPD52, TPD52L1, TPR, TPST2, TRA2A, TRAF5, TRAPPC10, TRDMT1, TRIB1, TRIB2, TRIL, TRIM14, TRIM22, TRIM23, TRIM25, TRIM33, TRIM38, TRIM6, TRIM69, TRIM9, TRIO, TRMT1L, TRMT9B, TRNP1, TRPM3, TRPM8, TRPS1, TSC22D2, TSGA10, TSHZ1, TSHZ2, TSHZ3, TSLIG3A, TSPAN11, TSPAN2, TSPAN33, TSPAN5, TSPO, TSPOAP1, TTC17, TTC23, TTC29, TTC3, TTF2, TTLL5, TTLL6, TTYH1, TVP23A, TWF1, TWIST1, TXNL1, TYRP1, U2SURP, UACA, UBASH3B, UBE2B, UBE2D2, UBE2D3, UBE2E1, UBE2E2, UBE2G2, UBE2J1, UBE2L3, UBE2Q2, UBE2W, UBL3, UCHL3, UCHL5, UGGT2, UGP2, UGT8, UNC119, UNC5C, UNC5D, URI1, USP24, USP25, USP28, USP34, USP43, USP44, USP45, USP49, UTP20, UTRN, VAMP1, VAMP5, VAMP8, VAPB, VASH1, VASH2, VAT1L, VAV3, VCAM1, VCAN, VGLL1, VGLL3, VIM, VIRMA, VLDLR, VPS13D, VPS50, VPS8, VSNL1, VSTM2L, VWCE, WAC, WASF1, WASF3, WDFY1, WFDC2, WIF1, WIPF1, WIPF3, WLS, WNK1, WNK3, WNT2B, WNT3, WNT4, WNT5A, WNT5B, WNT6, WSCD1, WWC1, WWTR1, XBP1, XCL1, XK, XKR4, XPR1, XRCC5, XYLT1, YAP1, YOD1, YPEL1, YPEL2, YTHDC2, ZBED8, ZBTB1, ZBTB10, ZBTB16, ZBTB21, ZBTB26, ZBTB6, ZC2HC1C, ZC3H12C, ZC3H7B, ZC3H8, ZC3HAV1, ZC3HAV1L, ZCCHC24, ZCCHC7, ZDHHC2, ZEB1, ZFAND5, ZFAND6, ZFHX3, ZFHX4, ZFP14, ZFP2, ZFP36L2, ZFP37, ZFP42, ZFPM2, ZFX, ZHX2, ZIC1, ZIC2, ZIC3, ZIC5, ZMAT3, ZMYM5, ZMYND11, ZNF10, ZNF101, ZNF141, ZNF148, ZNF165, ZNF175, ZNF19, ZNF214, ZNF219, ZNF224, ZNF225, ZNF230, ZNF277, ZNF280A, ZNF287, ZNF354C, ZNF385B, ZNF385D, ZNF41, ZNF415, ZNF420, ZNF436, ZNF44, ZNF441, ZNF443, ZNF451, ZNF501, ZNF503, ZNF510, ZNF512, ZNF518B, ZNF521, ZNF529, ZNF532, ZNF555, ZNF599, ZNF600, ZNF606, ZNF608, ZNF638, ZNF644, ZNF658, ZNF678, ZNF706, ZNF709, ZNF750, ZNF763, ZNF780A, ZNF789, ZNF846, ZPLD1, ZSCAN16, ZSCAN26, ZSCAN31, ZSWIM5
Column: 204_2014_1279_MOESM3_ESM.xlsx-MP_TSA-MP_medium_pulse
Caption: Supplementary material 3 (XLSX 1069 kb)

Paper: PMC4067541 (part 4 of 4)
